Paper: PMC10064077
Gene lists read by software from the paper's tables and supplementary files (Rummagene). Names were converted to human gene symbols, whatever the organism studied; row order is not kept.

Column: v1.xml-Table_1-Gene
Genes (8): CBLN2, OSTN, ARHGAP11B, EPHA7, PLXNA1, SRGAP2C, FOXP2, FZD8
